Gene lists read by software from the paper's tables and supplementary files (Rummagene). Names were converted to human gene symbols, whatever the organism studied; row order is not kept.

Genes (6): GCLC GCLM GSTP1 HMOX1 NQO1 SOD2
Column: etm-14-04-2885.nxml--Target_gene
Caption: primers were synthesized by Shanghai Biotech Co., Ltd. (Shanghai, China) and are listed in **Table II**  Primers used in reverse transcription-quantitative polymerase chain reactionGSTP1SOD2Nrf2NQO1HO-1GCLMGCLCβ-actin

Paper: PMC5590041
